Paper: PMC12279274
Gene lists read by software from the paper's tables and supplementary files (Rummagene). Names were converted to human gene symbols, whatever the organism studied; row order is not kept.

Column: KVIR_16_2530171.nxml-Table_1-Protein_or_others
Genes (8): HDAC8, KAT8, SIRT1, SIRT2, HDAC1, KAT5, HDAC6, ATAT1
